Paper: PMC1586019
Source: Rummagene, which extracts columns of genes from supplementary tables. Genes are given as human symbols even where the study used another organism, and not in the table's order.

Column: 1471-2164-7-221.nxml--Known_binding_sites
Caption: motifs, the most influential 25 transcription-factor binding motifs were selected from a pool of **1**  Comparison of the predicted binding motifs to the biologically known motifsAP-1CREBSOX9EGR-1AP-2STATSMAD3E47OCT1NFκB
Genes (7): CREB1, EGR1, SMAD3, SOAT1, SOX9, TCF3, TFAP2A
